Gene lists read by software from the paper's tables and supplementary files (Rummagene). Names were converted to human gene symbols, whatever the organism studied; row order is not kept.

Genes (13): SFRP2, SPARCL1, FN1, PLA2G2A, ADH1B, THBS4, SERPINE2, CCDC80, UAP1, CXCL2, SCN7A, C1QTNF3, RARRES1
Column: 12967_2025_6376_MOESM3_ESM.pdf-0-Cell_Type_3

Paper: PMC11917039
